Gene lists read by software from the paper's tables and supplementary files (Rummagene). Names were converted to human gene symbols, whatever the organism studied; row order is not kept.

Genes (9): ARID2, CTCF, EGFR, ERBB4, KDR, MDM2, MITF, PIK3CA, TP53
Column: fonc-13-1159308.nxml--Gene
Caption: again dynamically, and there was still no EGFR mutation, only ARID2 p.M1288I mutation ( **Table 1**)  Dynamic liquid biopsy genomic changes during treatmentEGFRERBB4KDRMDM2MITFPIK3CATP53CTCFARID2

Paper: PMC10213279
